Gene lists read by software from the paper's tables and supplementary files (Rummagene). Names were converted to human gene symbols, whatever the organism studied; row order is not kept.

Genes (16): RFX5, MAP7D1, ATL2, ARHGDIA, POU2AF1, HYAL1, HR, CAV1, DEF6, ZNF750, MMP9, GPR153, CCDC85B, HPCAL1, DNASE2, CDKN1A
Column: 12890_2021_Article_1765.nxml--Gene_symbol
Caption: The **2**  Results of univariate and multivariate cox regressionHRCDKN1ACAV1HYAL1CCDC85BGPR153HPCAL1ATL2IGLV4-60RFX5DNASE2DEF6MAP7D1ZNF750MMP9ARHGDIAPOU2AF1

Paper: PMC8628446
